Paper: PMC13563455
Source: Rummagene, which extracts columns of genes from supplementary tables. Genes are given as human symbols even where the study used another organism, and not in the table's order.

Column: v1.xml-Table_2-Substrate
Genes (20): ACVR1 BCKDK CARM1 CD274 E2F1 ENO1 FOXM1 GPX4 HMMR IMPDH2 LDHA LRPPRC MICALL2 MYC PFKFB2 PKM SF3B4 SMAD3 SNAI1 SP1
